Paper: PMC11289992
Gene lists read by software from the paper's tables and supplementary files (Rummagene). Names were converted to human gene symbols, whatever the organism studied; row order is not kept.

Column: 13046_2024_3131_MOESM1_ESM.docx-3-Immune_checkpoints
Genes (22): BTLA, BTN1A1, BTN2A1, BTN2A2, BTN3A1, BTN3A2, BTN3A3, BTNL2, BTNL3, BTNL8, BTNL9, CD160, CD226, CD244, CD27, CD274, CD276, CD28, CD40, CD48, CD80, CD84

Column: 13046_2024_3131_MOESM1_ESM.docx-3-Immune_checkpoints_1
Genes (22): CD86, CD96, CRTAM, CTLA4, HAVCR1, HAVCR2, HHLA2, ICOS, LGALS9, LTA, LY9, NCR3LG1, PDCD1, PDCD1LG2, PVR, SLAMF1, SLAMF6, SLAMF8, SLAMF9, TIGIT, TNFRSF10A, TNFRSF10B

Column: 13046_2024_3131_MOESM1_ESM.docx-3-Immune_checkpoints_2
Genes (21): TNFRSF10C, TNFRSF10D, TNFRSF11A, TNFRSF11B, TNFRSF12A, TNFRSF13B, TNFRSF13C, TNFRSF14, TNFRSF17, TNFRSF18, TNFRSF19, TNFRSF1A, TNFRSF1B, TNFRSF21, TNFRSF25, TNFRSF4, TNFRSF8, TNFRSF9, TNFSF14, TNFSF4, VTCN1

Column: 13046_2024_3131_MOESM1_ESM.docx-5-type_I
Genes (30): BTN3A2, BTN3A3, CD226, CD244, CD27, CD28, CD40, CD48, CD80, CD86, CD96, CRTAM, HAVCR2, ICOS, LGALS9, LY9, NECTIN2, PDCD1, PDCD1LG2, SLAMF1, SLAMF8, TIGIT, TNFRSF10A, TNFRSF10C, TNFRSF11A, TNFRSF14, TNFRSF17, TNFRSF1A, TNFRSF1B, VSIR

Column: 13046_2024_3131_MOESM1_ESM.docx-5-type_I_2
Genes (31): BTN2A2, BTN3A1, BTN3A2, BTN3A3, CD226, CD244, CD27, CD40, CD48, CD80, CD84, CD86, CD96, CRTAM, HAVCR2, ICOS, LGALS9, LY9, PDCD1, PDCD1LG2, SLAMF1, SLAMF6, SLAMF8, TIGIT, TNFRSF10C, TNFRSF11A, TNFRSF11B, TNFRSF14, TNFRSF1A, TNFRSF1B, VSIR

Column: 13046_2024_3131_MOESM1_ESM.docx-5-type_I_4
Genes (37): BTN2A2, BTN3A1, BTN3A2, BTN3A3, CD226, CD244, CD27, CD28, CD40, CD48, CD80, CD84, CD86, CD96, CRTAM, CTLA4, HAVCR2, ICOS, IFIT5, IRF9, ISG20, LGALS9, LY9, NLRC5, PDCD1, PDCD1LG2, SLAMF1, SLAMF6, SLAMF8, TIGIT, TNFRSF10A, TNFRSF10C, TNFRSF11A, TNFRSF14, TNFRSF1A, TNFRSF1B, TNFSF14

Column: 13046_2024_3131_MOESM1_ESM.docx-5-type_II
Genes (37): BTN3A2, BTN3A3, CD226, CD244, CD27, CD40, CD48, CD80, CD86, CD96, CRTAM, HAVCR2, ICOS, LGALS9, LY9, NECTIN2, PDCD1, PDCD1LG2, SLAMF1, SLAMF8, SLAMF9, TIGIT, TNFRSF10A, TNFRSF10B, TNFRSF10C, TNFRSF10D, TNFRSF11A, TNFRSF11B, TNFRSF12A, TNFRSF14, TNFRSF18, TNFRSF1A, TNFRSF1B, TNFRSF9, TNFSF14, TNFSF4, VSIR

Column: 13046_2024_3131_MOESM1_ESM.docx-5-type_II_2
Genes (36): BTN2A2, BTN3A1, BTN3A2, BTN3A3, CD226, CD244, CD27, CD274, CD28, CD40, CD48, CD80, CD84, CD86, CD96, CRTAM, HAVCR2, ICOS, LGALS9, LY9, NECTIN2, PDCD1, PDCD1LG2, SLAMF1, SLAMF6, SLAMF8, TIGIT, TNFRSF10A, TNFRSF10C, TNFRSF11A, TNFRSF11B, TNFRSF14, TNFRSF1A, TNFRSF1B, TNFRSF6B, VSIR

Column: 13046_2024_3131_MOESM1_ESM.docx-5-type_II_4
Genes (33): BTN2A1, BTN2A2, BTN3A1, BTN3A2, CD226, CD27, CD274, CD28, CD40, CD48, CD80, CD84, CD86, CRTAM, CTLA4, PDCD1, PDCD1LG2, SLAMF1, SLAMF8, TIGIT, TNFRSF10A, TNFRSF10B, TNFRSF10C, TNFRSF12A, TNFRSF14, TNFRSF18, TNFRSF1A, TNFRSF1B, TNFRSF21, TNFRSF4, TNFRSF6B, TNFRSF9, TNFSF14
